Paper: PMC9988605
Source: Rummagene, which extracts columns of genes from supplementary tables. Genes are given as human symbols even where the study used another organism, and not in the table's order.

Column: 12645_2023_Article_169.nxml--Formulation
Caption: fabricated and characterized in terms of particle size, homogeneity, surface charge, and EE% (Table **1**)  Physicochemical characteristics of Dox-loaded liposomal formulationsF1 (Caelyx®)F2F3F4F5F6F7F8
Genes (6): F5 F2 ATP5PF F3 F7 F8
